Paper: PMC7090012
Source: Rummagene, which extracts columns of genes from supplementary tables. Genes are given as human symbols even where the study used another organism, and not in the table's order.

Column: 41598_2020_62117_MOESM8_ESM.xlsx-miRWalk_miRNA_Targets-Unnamed_2; 41598_2020_62117_MOESM5_ESM.xlsx-Sheet1-Unnamed_2
Caption: miRBase, TargetScan, miRDB, and miRTarBase, using the TarPmiR algorithm, we predicted a total of 123**8**  Dataset 8
Genes (6): NTNG2, NTNG1, NTN4, NTN1, NTN5, NTN3
